Paper: PMC9976497
Source: Rummagene, which extracts columns of genes from supplementary tables. Genes are given as human symbols even where the study used another organism, and not in the table's order.

Column: 12931_2023_Article_2341.nxml--Entrez_Gene_Symbol
Caption: All in all, **2**  Proteins differing between participants with non-productive cough and participants without cough (with p-value < 0.05)ADGRE2ESAMCFHPIGRCFBINHBA, INHBBITIH4INHBAMETKLKB1F2GRNIGHA1, IGHA2CNTN1FABP3C6IL6STFGA, FGB, FGGC2PROCFSTL3MRC1COLEC12C1QA, C1QB, C1QCLUMA2MYWHAZF9PLGTNFRSF1ACXCL16B2MSUMO3APCSHGFACIGHGRETNHPXFN1CD55C3CPB2HRGFAM3BTAGLN2ANGC9AFMCFITGFBR3CFPF10KNG1YWHABTPT1FSTL1CCL18HPSERPINA3MDH1SCARF1ADIPOQSPOCK2C7NRXN3IGHDECM1IGFBP4LDHB
Genes (63): A2M, ADGRE2, ADIPOQ, AFM, ANG, APCS, B2M, C2, C3, C6, C7, C9, CCL18, CD55, CFB, CFH, CFI, CFP, CNTN1, COLEC12, CPB2, CXCL16, ECM1, ESAM, F10, F2, F9, FABP3, FAM3B, FN1, FSTL1, FSTL3, GRN, HGFAC, HP, HPX, HRG, IGFBP4, IL6ST, INHBA, ITIH4, KLKB1, KNG1, LDHB, LUM, MDH1, MET, MRC1, NRXN3, PIGR, PLG, PROC, RETN, SCARF1, SERPINA3, SPOCK2, SUMO3, TAGLN2, TGFBR3, TNFRSF1A, TPT1, YWHAB, YWHAZ
